Source: Rummagene, which extracts columns of genes from supplementary tables. Genes are given as human symbols even where the study used another organism, and not in the table's order.

Genes (7): MMP2, NPPA, MMP9, CCN2, IL6, CCL2, TIMP1
Column: 1476-511X-10-245.nxml--Unnamed_0
Caption: were observed in the MI-krill oil PT rats compared to the MI-control rats (Table **4**)  Alterations on genes involved in cardiac remodeling 8 weeks after MIANPMMP-2MMP-9TIMPCTGFTGF-βTNF-αIL-1βIL-6MCP-1

Paper: PMC3281139
